Gene lists read by software from the paper's tables and supplementary files (Rummagene). Names were converted to human gene symbols, whatever the organism studied; row order is not kept.

Genes (5): CD63, CD81, CD9, MMP9, RPS27
Column: APJCP-27-7-2497-s001.pdf-0-Gene

Genes (7): CD63, CD81, CD9, MMP9, RPL14, RPL28, RPS20
Column: APJCP-27-7-2497-s001.pdf-1-Unnamed_1

Paper: PMC13774897
